Gene lists read by software from the paper's tables and supplementary files (Rummagene). Names were converted to human gene symbols, whatever the organism studied; row order is not kept.

Genes (13): NGF, MMP12, TTR, TNFRSF10B, CCL7, CXCL1, CXCL9, IL4, MMP7, IL13, BRD2, VEGFA, TNFRSF1A
Column: 1471-2407-9-164.nxml--Adiponectin
Caption: about their association with breast cancer. The 98 assayed proteins are shown in Table **2**  List of the 98 serum proteins measured by ELISA assay (Luminex platform)Apolipoprotein Apo A2Apolipoprotein Apo ECA72-4DR5ErbB2FSHGROaIFN-gIL-13IL-1bIL-4IL-8LeptinMCP-3MIGMMP-12MMP-7NGFResistinsE-SelectinsIL-6RTNF-RITTRVEGF

Paper: PMC2696469
